Paper: PMC9034140
Gene lists read by software from the paper's tables and supplementary files (Rummagene). Names were converted to human gene symbols, whatever the organism studied; row order is not kept.

Column: RA-011-D1RA04146K.nxml--Unnamed_8
Caption: and HOO˙ and HO˙ radicals at various positions are shown in Tables 2 and **3**  Gibbs free energy (ΔrG0, kcal mol−1) at 298.15 K of the FHT, PL, and RAF reaction of C1–C3 towards HO˙ radical in the gas phase. Corresponding values calculated in water are only given (in parentheses) for the most spontaneous reactions. All calculations are performed at the M05-2X/6-311++G(d,p) level of theoryPos.C2C3C4C5C6C7C8C9C10C11C12
Genes (8): C6 C2 C4A C12orf57 C3 C5 C7 C9
